Paper: PMC6532208
Gene lists read by software from the paper's tables and supplementary files (Rummagene). Names were converted to human gene symbols, whatever the organism studied; row order is not kept.

Column: 12920_2019_529_MOESM1_ESM.xlsx-Table_S2-List_of_differentially_expressed_genes_in_CF_vs_HC
Caption: reads were aligned to the human reference genome using a splice-junction aware aligner (Star v2.4.**1**)  Table S1. Total RNA-Seq summary statistics. Table S2. List of differentially expressed genes in CF vs HC. Table S3. List of differentially expressed genes in Severe vs Mild CF. Table S4. List of differentially expressed transcripts in CF vs HC. Table S5. List of differentially expressed transcripts in Severe vs Mild CF. Table S6. List of differentially expressed miRNAs in CF vs HC. Table S7. List of differentially expressed miRNAs in Severe vs Mild CF. Table S8. Sample information. (XLSX 151 kb)
Genes (141): PLEKHA4, MINDY4, CCR1, PERP, CSGALNACT1, FCN1, SERINC1, MRPL20, FCGBP, PDK4, KLHL8, XK, PLCB1, ZFTRAF1, MLLT11, RDX, PLEKHB2, MRPL54, NUSAP1, SLC8A1, ZBTB43, MCF2L, MPC2, ABCA1, IL1B, SRSF7, C6orf47, MCM3, PGRMC2, CDC42EP4, ZNF765, STAB1, ZNF691, SAMD8, CTLA4, ZNF736, CXCL3, TMEM273, DIPK1B, HSPA1A, SLC29A2, NAMPT, CHFR, FAM20C, UBE2C, CD101, KLC4, RWDD2A, EXOSC8, PECAM1, NEIL1, ZNF45, MYOF, TIMP1, PLIN2, DHX33, FTH1, WDR73, GBE1, RPGRIP1L, ABRACL, ATP5F1E, WDR97, GASK1B, PF4, VRK2, ABHD17B, SLC25A11, FKBP9, TAL1, FGFR1, MRPL17, ZNF69, CSNK1G1, PDGFA, TM7SF2, ZCRB1, CDCP1, HINT3, APPBP2, CXCL1, E4F1, METRNL, UBN1, TGFB1I1, FUCA1, TCHP, CSF3R, RAB31, KBTBD11, RBL1, UTP14A, ZNF462, PMM2, LACC1, TMEM120A, PROK2, PF4V1, ARMC1, KIAA1958, SPRY2, ATP6V1A, DNAJC17, RASGRP4, PDCD1, SNRK, CLEC5A, DNAJC7, EVI2A, MGME1, FAM241A, RUSC2, TTF2, EPB41L3, OLR1, SH3YL1, C1orf198, ZNF778, RNF114, ACVR1B, H4C16, SYK, AKAP19, AKAP8, THBS1, UBA3, SSH3, ARHGAP18, SLC4A7, RPL37A, SLC7A7, SH2D1A, NKAPD1, ZNF211, LRRC32, RTN2, LAMB3, CARMIL1, PFAS, ZNF284, LCN2

Column: 12920_2019_529_MOESM1_ESM.xlsx-Table_S3-List_of_differentially_expressed_genes_in_Severe_vs_Mild_CF
Genes (259): EMILIN2, SLC30A1, PPL, TGS1, ZNF432, CD93, SVIP, AFDN, SIGLEC9, VAV3, PNKD, ATAD2, ZNF836, EED, TSLIG3C, CNDP2, UPF2, MKRN2, FGFR1, UBA2, RPA2, HNRNPH3, TBX19, HLA-DPB1, ALG9, LARP4, TRIM59, SLC25A32, ARRDC3, NUP160, TOR3A, TMEM60, DUSP22, SLC29A2, GTF2IRD1, ADPGK, NFYA, SNRK, CMC1, F2RL2, FGF11, PSMA3, GMDS, SNAP29, CCL24, THBD, PARS2, APOL2, RBM14-RBM4, FAHD2B, ATF3, SCUBE3, MUC5AC, CD302, ZMYND11, PCSK1N, NXPE3, C2CD5, TRMT10B, CYFIP1, MPND, HAUS5, CYB5B, DESI2, TRIO, RIPOR3, SMARCAL1, AFTPH, TMPPE, PLAA, WDR7, ATRIP, ZW10, SLC23A3, GJB2, TAF5L, ZFYVE19, CARMIL3, SNX6, NKPD1, RRBP1, TRAP1, TOMM22, FNIP1, MTFP1, SPDYE8, PLS1, C3AR1, PBX3, MCAT, MB21D2, ASH2L, PPM1F, SEH1L, CDIN1, SLC4A1AP, ZDHHC11, POMZP3, WDFY1, HEXA, C18orf54, PSMD2, PATJ, EXOC2, MPDU1, SESN2, BID, UCK1, TENM1, RCE1, TSLIG3B, RGPD3, TMEM158, FASTKD4, TMEM41B, TANGO6, ADORA2A, RGL1, DNAJC3, EHBP1L1, ITPRIPL2, S100A9, GGPS1, OTUD7A, SRP14, MAP1A, FBXO31, ANK1, ENKD1, SIPA1L2, SLC24A1, SHPK, ELP1, POP4, TAF12, UBE2J1, NSA2, KLHL29, FBXL16, LILRB4, SH2D1B, SLC39A6, GRPEL1, STK11, HEMK2, ARF4, LIMS1, PDHA1, TAB1, LANCL1, EZH2, CNTROB, JMJD7-PLA2G4B, ASIC3, NIPSNAP1, CPSF3, S100A6, POU3F1, DPH2, ARK2N, METTL15, CYC1, SEPTIN5, ALAD, KLC4, SCGB3A1, HDAC10, SIRT6, LRRC25, PRR5L, EGR4, KRI1, SRGAP3, CERKL, FLVCR2, CFAP68, THADA, CCNI2, TOE1, PLCL2, DUSP14, TMEM80, VAV1, RFLNB, GFER, KCNMB1, H2AC12, SEMA4A, VTA1, ACVR2B, BEND3, CELSR1, ATP11C, SLC11A2, SOD2, OLR1, SAFB, PDLIM2, MOSPD2, EIF3J, PAQR3, MT1E, DNAH17, CRYZL1, PSMD7, DHODH, MAPKAP1, PLEKHG4B, FCGRT, LILRA6, LILRB1, CSF1R, GAB1, CYP1B1, TRIM73, ACSL3, ASB1, SMDT1, LMNTD2, HCLS1, HADHB, TOMM40, EIF2AK4, HINT1, CLMN, PIGM, LIPA, ITPR1, MTRR, UPP1, WDR43, PPID, APP, UCP3, LRRC59, TTC27, PIGH, ZNF699, MRS2, ATP5MG, ZNF626, PSMD4, EIF6, SLC25A25, SHMT2, PARN, NATD1, CLEC17A, NUDT15, GOLGA1, RPL37A, ULBP1, DDX11, ANKRD28, HNRNPD, ZFP1, ZNF148, ZNF480, TBCCD1

Column: 12920_2019_529_MOESM1_ESM.xlsx-Table_S4-List_of_differentially_expressed_transcripts_in_CF_vs_HC
Genes (129): ACVR1B, TAL1, GBE1, RNF114, DHX33, PERP, TTF2, PRDM8, UBA3, DOCK8, RUFY2, SNRK, VAMP1, PLCB1, ZBTB43, CSF3R, PPFIA1, FOSL1, PDE4DIP, SLC25A11, IQCE, ANAPC13, NEIL1, SAMD8, WSB1, SART3, SH3GLB1, STAB1, DNAJC17, JMJD7-PLA2G4B, TIRAP, PFAS, CDC42EP4, LGALS3, RPL37A, NDUFA6, PROK2, PECAM1, NDRG3, AGFG1, MIEF1, ATAT1, NAMPT, TASOR, ZDHHC8, METRNL, ZNF410, COASY, MIER1, ZNF778, MYL9, TM7SF2, ARHGEF3, ZNF284, DMXL2, TCHP, ZNF691, PGRMC2, CEPT1, SEH1L, CTBP2, UTP14A, FCN1, ZNF211, DUSP6, ANKRD10, ARID2, ARHGAP45, MRPL20, PLIN2, STARD4, C1orf198, TMEM147, INTS15, SREK1, MCM3, EVI2A, ZNF7, LAIR1, CDCP1, RNF19A, JUP, ATP5F1E, EIF4A1, RNF144A, FKBP9, EPHA1, ZNF707, DPYD, ABRACL, IL24, RAB31, QPCTL, SPPL2B, IL3RA, SERINC1, PDCD1, SON, B3GALT4, L3HYPDH, TOR2A, SRSF7, PMM2, C6orf47, LAMB3, FAM111A, DYNC1LI1, SUMF2, ZSCAN12, EXOSC8, NELL2, LCN2, ARHGAP18, HM13, FAM241A, MYBBP1A, WDR97, NR3C2, FLOT1, DIPK1B, NT5C2, SSH3, TARBP2, KBTBD11, RDH13, PDXDC1, RALB, PDK4, CAMTA2

Column: 12920_2019_529_MOESM1_ESM.xlsx-Table_S5-List_of_differentially_expressed_transcripts_in_Severe_vs_Mild_CF
Genes (194): DUSP14, TRIO, LIPA, CAPN3, NBPF9, S100A6, ACSL3, SMDT1, ITGB7, HPS1, MTRR, AMZ2, STK11, MLH1, GJB2, SIRT6, PARN, E2F3, KRI1, PLEKHG4B, MTFP1, LANCL1, CCDC7, ARK2N, CHD8, MBNL1, NFYA, AKR1A1, RBM4, PDXDC1, SLC25A32, DHODH, DELE1, DNAJB2, SLAMF6, TRMT10B, RPL37A, CD302, PDXK, SIPA1L2, TRIM41, HLA-DPB1, ATRIP, UBE2E3, CSNK1G3, LILRB3, MT1E, ITPRIPL2, PLCL2, DCTN2, CSF1R, ATAD2, H2AC12, SHPK, CRYZL1, ENKD1, MDM4, OSBP2, ATP11C, DESI2, TRIM59, EIF3L, MAP1A, EIF4G3, EIF6, ZNF253, DNAH17, JMJD7-PLA2G4B, PPL, GRPEL1, RBM19, RGL1, FBXL18, PIGH, FBXO31, FKBP1A, MBD1, ZNF7, SLC9A8, MB21D2, MPDU1, TRIM74, CLEC17A, ACVR2B, UBE2K, APOL2, TAF5L, FKBP5, HEXA, URI1, NKPD1, SEH1L, CNDP2, COG5, PCED1B, TMEM106A, C18orf54, FGFR1, ZDHHC11, NUDT15, BUB3, SEPTIN5, PIGM, ITPR1, FBXL16, TMEM60, DUSP6, CMC1, TOE1, NAA60, ZNF280D, ZNF148, CNOT7, RRBP1, SVIP, ZNF780A, SNX1, ADPGK, MRS2, SMARCAL1, XRRA1, SPDYE8, HDAC10, CPSF3, ZFYVE19, CERKL, PSMD7, EMILIN2, LRRC25, TRAP1, PTOV1, ZNF699, FASTKD4, TRAK1, LILRB1, SOD2, SCGB3A1, TRIM73, SP4, CSNK1G1, PCSK1N, TENT2, HAUS5, CYB5B, ZNF875, TMEM158, SRP14, POU3F1, ALAD, SLC30A1, SAP130, RTN3, RBM17, TSLIG3B, DNAJC3, NIPSNAP1, ZNF626, CACNA2D2, NSA2, ZW10, CAPZB, PCBP2, FNIP1, RNF166, PLS1, TMEM41B, EXOC4, C1QTNF6, ATAT1, MUC5AC, UPF2, TAF12, NDUFA10, OXR1, CCNI2, ACOX1, DIABLO, S100A9, IRF3, NAB1, MKRN2, PITRM1, GFER, UCP3, GGPS1, APP, ZCCHC7, PBX3, EIF2AK4, TCP11L2, TAB1, TOMM40, CFAP68, KCNMB1
